Source: Rummagene, which extracts columns of genes from supplementary tables. Genes are given as human symbols even where the study used another organism, and not in the table's order.

Genes (469): A4GALT, ABL2, ACADL, ACBD4, ACSS1, ACVRL1, ADAMTS12, ADAMTS16, ADARB2, ADCY4, ADCYAP1, ADGRB2, AHDC1, AK5, AKR1B1, ALG14, ALOX5, ALX1, ALX4, AMN, AMOTL1, ANKDD1B, ANKRD13B, ANKRD53, ANKS1B, AOX1, APC, AQP5, ARHGAP21, ARHGAP23, ARHGAP44, ARHGEF10L, ARL9, ARPP21, ASAP1, ATOH1, ATP2A2, ATXN1, B3GALT5, B4GALNT1, BACE2, BCAN, BCAT1, BCL9, BMP7, BOC, BTBD19, C1orf53, CACNA1G, CAPN2, CARD14, CBFA2T3, CCL28, CD248, CD38, CDH22, CDK2AP1, CDKAL1, CERS1, CHI3L1, CHKA, CHL1, CHMP4C, CHN2, CHRM3, CHRNA3, CHRNA4, CLCN1, CLIP4, CLMB, CLYBL, COG2, COL28A1, COL9A3, CPNE8, CPPED1, CPXM1, CRADD, CRCT1, CREB3L1, CREBBP, CRHR2, CRISPLD1, CROCC, CTBP2, CTNNA3, CTNND2, CUX1, CYP1B1, CYP24A1, CYP4F22, CYRIB, CYTL1, CYYR1, D2HGDH, DAGLA, DBI, DDR2, DEPTOR, DGAT2, DLX5, DNAH8, DNM3, DRC9, DSC3, DZIP1, EBF3, ECE2, ECEL1, EDEM3, EDN3, EFHC2, EHD1, ELANE, ELF5, EMX1, EN1, EPAS1, EPB41L4A, EPHA10, EPHA5, EPHX3, EPS8, EPS8L1, ERBB2, ERC1, ESPN, ESR1, EVA1C, EVC2, EXT1, F7, FAM110B, FAM168A, FAM20C, FAM3B, FBXO39, FGF14, FGF18, FGF19, FGF8, FLRT2, FMN2, FMO2, FOXA1, FOXE1, FOXG1, FOXH1, FOXK1, FOXN3, FOXQ1, FRMD3, FRMD4A, GAD1, GALR1, GAPVD1, GCM1, GDF5, GET4, GFOD1, GGA3, GIPR, GJA4, GJA5, GLDC, GLP1R, GMDS, GNG4, GNG7, GPNMB, GPR19, GRHL2, GRIA4, GRIK4, GSC, GSN, GYPC, HAND2, HECW2, HEYL, HHAT, HIC1, HMGA2, HOPX, HOXA7, HOXC8, HOXD13, HRK, HSPA12A, HSPA12B, IGF1R, IGF2BP1, IGF2BP3, IL1R1, IL6R, ILDR2, INSC, INTS3, IPO5, IQCK, IQSEC1, IRX1, ISL2, ISM2, ITGB8, ITPKA, ITPKB, KANK1, KANK4, KATNIP, KBTBD12, KCNE3, KCNH8, KCNK17, KCTD8, KIF26A, KIF26B, KIF5C, KIFC2, KIRREL2, KLC1, KRT3, LAMA1, LAMC1, LAYN, LDLRAD4, LEMD2, LEP, LEPR, LHX1, LHX3, LHX4, LHX8, LIMA1, LIPC, LMNTD1, LMTK1, LMX1A, LPIN1, LRP5, LRRC8D, LRRN4, LYN, LYPD1, LYPD6B, MACF1, MAGI1, MAL2, MAML2, MAML3, MAPK10, MCF2L2, MEF2C, MELTF, MEOX2, METTL24, MFRP, MGST3, MIA3, MPZL1, MSH2, MTMR3, MTSS1, MYO10, NAALADL2, NAGS, NBEA, NCK1, NCKAP5, NCOA2, NDRG2, NEDD4L, NEFH, NEURL2, NEUROD2, NFATC1, NFIX, NHSL1, NID2, NKAIN4, NKX2-2, NKX3-2, NLGN1, NMNAT2, NOX4, NPFFR1, NPY, NR2E1, NRN1, NRXN1, NT5E, NTRK2, NVL, NXPH1, OC90, OSR1, PALM, PAPLN, PARVG, PAX3, PAX7, PBX1, PCDH8, PDGFRA, PDIA5, PDXK, PGLYRP2, PGM1, PHACTR3, PI4KB, PIK3R3, PIP4K2A, PITX2, PKD1L2, PKNOX2, PLCH1, PLEKHB1, PODN, POLDIP3, POPDC1, PPP2R2B, PRICKLE2, PROB1, PROM1, PRR15, PRR5L, PRSS3, PTK2, PTPN14, PTPRJ, PTPRK, PTPRO, PXDN, QSOX2, QTGAL, RABGAP1L, RAD21, RALGPS1, RAMP1, RARG, RAX, RCN3, RECK, RET, RGMA, RGS20, RIN2, RNF216, ROPN1B, RORC, RPH3A, RSPO2, RTN4IP1, RUSC2, SACK1A, SALL1, SAP30BP, SCARB1, SCARF2, SCNN1B, SDCCAG8, SDR42E1, SEC31B, SEMA6C, SEPTIN9, SERTM1, SFI1, SFRP2, SHANK2, SHF, SIDT1, SIM1, SIM2, SIX6, SKI, SLC13A5, SLC24A4, SLC30A3, SLC35G2, SLC39A11, SLC4A4, SLC6A2, SLC7A10, SLC9A3, SLITRK3, SMIM22, SMYD3, SND1, SNED1, SNX31, SOX6, SPATA13, SPATA16, SPHKAP, SPOCK3, SPSB1, SPSB4, SSBP3, ST3GAL4, ST6GALNAC5, STAC2, STARD3, STAU2, STEAP1B, STK3, STK33, SULF1, SVOPL, TAFA2, TANK, TATDN1, TBCD, TCHH, TFAP2B, TGFB2, TH, THAP12, THBS2, TIMP2, TLR5, TLX1, TLX3, TM4SF18, TMCC2, TMEM235, TMEM64, TNFAIP6, TOX2, TPM2, TPST1, TRAF3IP3, TRAPPC9, TRIM17, TRIM54, TRIM67, TRPS1, TSNARE1, TSPEAR, TTC22, TTC23, TTYH1, TTYH3, TXLNB, UBR2, UCK2, UCN, USP10, USP31, USP44, USP6NL, VAX2, VIRMA, VLDLR, VPS13B, VWC2, VXN, WNT3A, WNT7B, WWOX, WWP2, WWTR1, XDH, ZBTB35, ZFAT, ZFPM1, ZIC4, ZNF232, ZNF385D, ZNF521
Column: 13148_2021_1176_MOESM5_ESM.xlsx-Supplementary_Table_3-Unnamed_11
Caption: Additional file 5. Table S3: Results from DMR analysis comparing LowHR HRpos-like and TNBC samples

Genes (447): A4GALT, ABCC11, ABO, ACADL, ACSF2, ACSS1, ACTN2, ACVRL1, ADAMTS12, ADAMTS16, ADARB2, ADCY4, ADCYAP1, ADSS2, AHRR, AKR1B1, ALX1, AMOTL1, AMZ1, ANK1, ANKRD33B, ANKS1B, ANO4, ANO8, APBB2, AQP5, ARID5A, ASCL5, ATOSA, ATP2A2, ATP8B2, AVPR1A, B4GALNT3, BACE2, BAIAP2L2, BARHL1, BCAN, BCAT1, BCL9, BEND4, BICD1, BMP2, BOC, C1QL2, CACNA1C, CAPN2, CARTPT, CBFA2T3, CCDC181, CCNP, CD180, CD38, CELSR3, CHD5, CHL1, CHN2, CHRM2, CHRM3, CHRNA3, CHRNA4, CITED1, CLCN1, CLDN5, CLDN6, CLIP4, CLYBL, CNGA3, CNTN2, COL27A1, COL28A1, COL4A1, COMP, COXFA4L2, CPNE8, CPXM1, CPXM2, CRHR2, CUX1, CYP11A1, CYP1B1, CYP24A1, CYP26A1, CYP26B1, CYP26C1, CYYR1, DAB2IP, DCK, DES, DLGAP1, DMRT1, DMRTA2, DNER, DNM3, DOCK2, DRAXIN, DRC9, DSC3, DZIP1, EBF3, ECE2, EDARADD, EDN3, EEF1A2, EFHC2, EHMT1, EMX1, EN1, EPAS1, EPHX1, EPN2, EPS8L1, EPS8L2, ERBB2, ERC1, ERV3-1, ESPN, EVC2, EVX1, EXT1, F7, FAM110B, FAM3B, FAM78B, FBXO39, FGF12, FGF14, FGF18, FGF19, FGF8, FGFR2, FLT4, FOXA1, FOXE3, FOXG1, FOXH1, FOXK1, FOXL2NB, FOXN3, FOXQ1, FRMD3, FRMD4A, FSCN2, FZD7, GAD1, GAD2, GALNT10, GALNT13, GALNT2, GAPVD1, GAREM2, GARNL3, GARRE1, GARS1, GATA2, GATA4, GET4, GFOD1, GFPT2, GGN, GIPR, GNA14, GNG4, GOLM1, GPC2, GPSM1, GRHPR, GRIA4, GRIK4, GRIN1, GRK7, GRM6, GSC, GYPC, HAND2, HAPLN4, HGSNAT, HHAT, HIC1, HIVEP3, HOPX, HOXD13, HOXD3, HOXD4, HRK, HSPA12A, HSPA12B, HYCC1, IGF1R, IGF2BP1, IGF2BP3, ILDR2, INHBB, INTS3, IQSEC1, IRAG2, IRF4, IRX1, ISM2, ITGA1, ITGB6, ITGB8, ITPKA, ITPKB, KANK4, KATNIP, KCNK10, KCNK17, KCNK5, KCNN2, KIF5C, KIFC2, KLHDC4, KNDC1, KRT3, LAMA1, LAYN, LDLRAD4, LEMD2, LEPR, LHX1, LHX3, LHX4, LHX6, LHX9, LIPC, LMF1, LMTK1, LMX1A, LRP5, LRRC8C, LRRN4, LTBP1, LTK, LYPD1, MAG, MAL2, MAPK10, MAPRE3, MAST1, MDFI, MEOX2, MEST, MGAT4D, MGAT5B, MGST3, MIA3, MUC2, MXD3, NAALADL2, NAGS, NCKAP5, NEDD4L, NEUROD2, NFAM1, NFATC1, NFIB, NFIX, NIBAN1, NKX2-2, NKX3-2, NMNAT2, NODAL, NPFFR1, NPY, NR5A2, NRXN1, NTHL1, NTRK2, NVL, NXPH1, NXPH4, OLIG1, ONECUT1, OPA3, PALM, PAQR9, PARVG, PAX2, PAX3, PAX7, PBX1, PCDH11X, PDXK, PGLYRP2, PHACTR3, PITX2, PKIG, PLCH1, PLIN1, PODN, PODXL, POPDC1, POU3F3, PPP2R2B, PRAP1, PREP, PRICKLE2, PRKCH, PRLR, PROB1, PROM1, PRR5L, PTH1R, PTPRC, PTPRO, PTPRS, PVR, QTGAL, RAB11FIP4, RADIL, RALGPS1, RAMP1, RASGRP2, RAX, RCN3, RECK, RET, RGMA, RGS20, RIIAD1, RNF216, RNF220, RSPO2, RUNX3, SACK1A, SAMD11, SAP30BP, SCARF2, SCN8A, SCUBE1, SDCCAG8, SERTM1, SFI1, SFRP2, SHF, SIDT1, SIM1, SIM2, SIX6, SKI, SKOR1, SLC13A5, SLC16A3, SLC16A8, SLC24A4, SLC30A3, SLC5A2, SLC6A2, SLC9A3, SLITRK5, SMC5, SMIM22, SMTN, SMYD3, SOX9, SP5, SPAG1, SPRED2, SRCIN1, SSBP4, ST8SIA1, STARD3, STAU2, STC2, STEAP1B, STK33, SVOPL, SYCP2L, SYN3, SYT14, TAMALIN, TANK, TARBP1, TBX1, TCHH, TFAP2B, TFF3, TGFB2, TGOLN2, TH, THAP12, THAP4, THBS2, TJP2, TLR5, TLX1, TLX3, TM4SF18, TMCC2, TMEM100, TMEM131L, TMEM45A, TMOD1, TNFAIP6, TNFSF11, TOX2, TRAF1, TRAF3IP3, TRAPPC9, TRIM17, TRIM54, TRIM67, TRIM9, TRPS1, TSNARE1, TSPAN9, TSPEAR, TTBK1, TTC22, TTC23, TTYH1, TTYH2, TTYH3, TXLNB, TYMS, UBR2, UCK2, UCN, UNC5C, USP10, USP31, USP44, USP6NL, UTRN, VAMP5, VAX2, VIRMA, VLDLR, VPS13B, VWC2, VXN, WDPCP, WNT3A, WNT7B, WSB2, WWOX, WWP2, WWTR1, XDH, ZBTB35, ZFAT, ZFPM1, ZIC2, ZIC4, ZNF232, ZNF385D, ZNF521
Column: 13148_2021_1176_MOESM7_ESM.xlsx-Supplementary_Table_5-Unnamed_11
Caption: Additional file 7. Table S5: Results from DMR analysis comparing LowHR HRpos-like and LowHR TNBC-like samples

Paper: PMC8489064
